Paper: PMC7339231
Source: Rummagene, which extracts columns of genes from supplementary tables. Genes are given as human symbols even where the study used another organism, and not in the table's order.

Column: JCMM-24-7214.nxml--Up_regulated_microRNAs
Caption: the identified miRs under pathological conditions, bioinformatics analyses were performed as shown in Figure **4**  Putative targets of the down‐regulated miRs and their localization, biological process and cardiac expressionTarget GenesmiR‐99b‐5pARID3AIGF1RMFGE8MTORmiR‐124‐3pABHD5AKT2AMOTL1B4GALT1CAV1CBLCD151CDH2CDK2CDK4CDK6EFNB1FLOT1HMGA1HNRNPA2B1IQGAP1ITGB1LAMC1MAPK14MTDHMTPNNR3C1PEA15PIK3CAPPP1R13LPRRX1PTBP1PTBP2RAP2ARHOGROCK1ROCK2RRASSART3SIRT1SLC16A1SMYD3SOS1SSSCA1STAT3SYCP1UHRF1VAMP3VIMmiR‐411‐5pGRB2
Genes (26): NOTCH1 MMP16 H2AX CDKN1C VIM CEBPB ITGA6 ROCK2 DAB2IP MAPK1 SMAD3 NPNT CD44 PTEN CDK6 RECK ABCC1 IGF1R GALNT7 RAP1B PAFAH1B1 DKK3 BCL2 SFRP1 TPD52 MCL1

Column: JCMM-24-7214.nxml--Down_regulated_microRNAs
Genes (49): IGF1R PEA15 HNRNPA2B1 MTOR ARID3A ABHD5 RAP2A EFNB1 PTBP2 ZNRD2 CDK4 CAV1 CDK6 SOS1 ROCK1 CDH2 FLOT1 SART3 SMYD3 STAT3 PRRX1 VAMP3 PPP1R13L SIRT1 RHOG IQGAP1 UHRF1 NR3C1 VIM PTBP1 MTDH MFGE8 SLC16A1 B4GALT1 HMGA1 ITGB1 MTPN SYCP1 CD151 CDK2 RRAS AMOTL1 AKT2 GRB2 LAMC1 CBL PIK3CA ROCK2 MAPK14
